Paper: PMC13633122
Source: Rummagene, which extracts columns of genes from supplementary tables. Genes are given as human symbols even where the study used another organism, and not in the table's order.

Column: 41593_2026_2404_MOESM1_ESM.pdf-169-Unnamed_0
Genes (24): IGF1, AXL, LGALS4, EPCAM, RAMP1, CCL4, GNAS, COX6A2, COX7A2, CCL3, ANXA5, GAPDH, CD74, CST7, CAPG, SYNGR1, APOE, SPP1, FAM20C, CH25H, IFITM2, CD52, PLAC8, CD63

Column: 41593_2026_2404_MOESM1_ESM.pdf-170-CNN3NBL1
Genes (53): POLG, TAB2, ACVR2B, JUNB, PLD1, LRBA, RNF19B, SLC40A1, JUN, MAP4, TMEM170B, LPAR6, DOCK10, LST1, CHST2, CAMK2N1, ARHGAP5, GRAP, MAF, PTAFR, SLC9A8, SLC7A8, STAB1, ZFHX3, MAG, CLDN7, TSC22D3, SOX4, SERPINF1, COL27A1, CD27, LTC4S, SEMA4B, IL1A, DDIT4, BBS9, CRYBA4, TET3, IL17RA, ECSCR, DIP2B, RTN4RL1, CCR5, LFNG, FGD2, IL4I1, P2RY12, CCND3, SELPLG, PWWP2A, RAB7B, CRYBB1, TMEM119

Column: 41593_2026_2404_MOESM3_ESM.xlsx-Supplementary_Fig_7c-Log2_fold_change_for_OX4_genes_Related_to_Supplementary_Fig_7c
Genes (91): FAM20C, MAF, STAB1, FGD2, ZFHX3, COX7A2, GAPDH, PWWP2A, RNF19B, P2RY12, TMEM119, POLG, CCR5, PLD1, LRBA, SELPLG, CLDN7, MIF, SLC40A1, ACVR2B, MAP4, RTN4RL1, TAB2, CHST2, JUN, SYNGR1, IGF1, ANXA5, CH25H, TMEM170B, LPAR6, IL17RA, RAB7B, GRAP, GNAS, MAG, LTC4S, TET3, CD52, IL4I1, EPCAM, DIP2B, COL27A1, CCL3, APOE, CRIP1, COX6A2, CAMK2N1, TSC22D3, CST7, CCND3, CAPG, DOCK10, GBP7, GNG10, AXL, PLAC8, SERPINF1, LFNG, FXYD5, RAMP1, IL1A, CRYBB1, PTAFR, CRYBA4, SEMA4B, SOX4, CD63, SLC7A8, BBS9, CNN3, CCL4, CD27, CD74, PKM, ARHGAP5, JUND, LPL, DDIT4, ECSCR, NBL1, JUNB, LST1, IFITM2, ALOX5AP, SPP1, PACSIN1, BAIAP2L2, LGALS4, TCAP, SLC9A8

Column: 41593_2026_2404_MOESM17_ESM.xlsx-Ext_Data_Fig_6b_c-Unnamed_4
Genes (31): P2RX4, ATP13A2, TTYH2, FAM234A, TSPO, HSD17B4, AQP4, LAMP1, C4B, CDKN1A, SDHB, IRGM, GLUD1, TNIP1, OS9, CORO7, PRDX5, GNAI2, STOM, CD63, DTX3L, TMEM176B, MAPKAPK3, GRN, TAPBP, GLB1, CTSB, PLEC, TRIM25, GM2A, VPS13C

Column: 41593_2026_2404_MOESM17_ESM.xlsx-Ext_Data_Fig_6b_c-Extended_Data_Fig_6c_Log2_fold_change_for_34_intersection_genes_in_different_Daxx_KO_cells
Genes (33): GM2A, CDKN1A, APOE, GNAI2, GRN, P2RX4, PLEC, TRIM25, MAPKAPK3, IRGM, HSD17B4, TNIP1, TMEM176B, ATP13A2, GLUD1, PRDX5, STOM, COX4I1, C4B, GLB1, LAMP1, OS9, CTSB, FAM234A, AQP4, SDHB, TAPBP, TTYH2, VPS13C, TSPO, DTX3L, CD63, CORO7
